Paper: PMC11306564 (part 2 of 2)
Gene lists read by software from the paper's tables and supplementary files (Rummagene). Names were converted to human gene symbols, whatever the organism studied; row order is not kept.

Column: 41419_2024_6960_MOESM2_ESM.xlsx-Supplementary_Table_8-Unnamed_1
Genes (1992): A2M, ABCB1, ABCC1, ABCC4, ABCC9, ABCG2, ABHD17B, ABHD3, ABI3BP, ABL1, ABL2, ABLIM1, ABR, ACACB, ACE, ACER3, ACKR1, ACKR3, ACSL4, ACTA2, ACTB, ACTG1, ACTN1, ACTN4, ACTR3, ACVRL1, ADAM10, ADAM15, ADAM19, ADAMTS1, ADAMTS4, ADAMTS6, ADAMTS9, ADARB1, ADCY3, ADD3, ADGRA2, ADGRB3, ADGRE5, ADGRF5, ADGRG1, ADGRL2, ADGRL4, ADI1, ADIPOR2, ADIRF, ADISSP, ADM, AEBP1, AFAP1L1, AFAP1L2, AFF1, AFF3, AGAP1, AHNAK, AKAP12, AKAP13, AKR7A2, AKT3, ALDH1A1, ALKBH7, ALOX5AP, ALPK3, ANGPT2, ANGPTL2, ANKRD11, ANKRD26, ANKRD29, ANKRD44, ANKRD6, ANO1, ANO2, ANP32B, ANTXR1, ANTXR2, ANXA2, ANXA5, ANXA6, AP2A2, AP2M1, APBB1IP, APBB2, APCDD1, APLNR, APLP2, APOC1, APOD, APOE, APOL3, APOLD1, APP, AQP1, AR, ARGLU1, ARHGAP10, ARHGAP15, ARHGAP18, ARHGAP21, ARHGAP26, ARHGAP29, ARHGAP31, ARHGAP32, ARHGAP42, ARHGAP6, ARHGDIB, ARHGEF10, ARHGEF12, ARHGEF15, ARHGEF17, ARHGEF28, ARHGEF3, ARID1B, ARID5A, ARID5B, ARL15, ARL3, ARL4A, ARL4C, ARL6IP1, ARL6IP4, ARL6IP5, ARLN, ARPC1A, ARPC3, ARPC5, ARRB1, ARRDC2, ARRDC3, ASAP1, ASAP2, ASPH, ATF3, ATF7IP2, ATOH8, ATP1A1, ATP1B2, ATP1B3, ATP5F1D, ATP5F1E, ATP5MC2, ATP5MC3, ATP5PO, ATP8A1, ATP9A, ATXN1, ATXN7L1, AUTS2, AVPR1A, AXL, B2M, BACE2, BACH2, BAG3, BAZ2B, BCAM, BCAP29, BCAR1, BCAT1, BCL11B, BCL2, BCL6, BCL7C, BEX3, BGN, BHLHE40, BIRC3, BIRC6, BLCAP, BMP2K, BMPR2, BNC2, BNIP3, BNIP3L, BOC, BSG, BST2, BTBD3, BTF3, BTG1, BTG2, BTG3, BTNL9, BZW2, C11orf96, C12orf57, C17orf67, C1QTNF1, C1R, C1S, C1orf115, C1orf21, C1orf54, C1orf56, C6orf141, CACHD1, CACNA1C, CACNB2, CACYBP, CADPS2, CALCOCO2, CALCRL, CALD1, CALM1, CALM2, CALR, CALU, CAMK1D, CAMK2N1, CAMKK2, CAMLG, CAPZB, CARD16, CARHSP1, CARS2, CASP4, CASP8, CAST, CASTOR1, CAV1, CAVIN2, CAVIN3, CBLB, CC2D2B, CCDC102B, CCDC68, CCDC71L, CCDC80, CCDC85A, CCDC85C, CCDC88A, CCL14, CCL2, CCL21, CCL4, CCL5, CCN1, CCND1, CCND3, CCNI, CD109, CD151, CD2, CD200, CD247, CD248, CD2AP, CD320, CD34, CD36, CD37, CD3D, CD3E, CD3G, CD44, CD47, CD48, CD52, CD53, CD63, CD69, CD7, CD74, CD79B, CD81, CD83, CD9, CD93, CD96, CD99, CDC14A, CDC42BPB, CDC42EP4, CDC42EP5, CDC42SE2, CDH11, CDH13, CDH6, CDK17, CDK2AP1, CDK6, CDKL1, CDKN1A, CDKN1C, CDYL2, CEBPB, CEBPD, CELF2, CEMIP2, CEP112, CEP170, CEP68, CEP85L, CERS6, CFAP20, CFAP36, CFAP54, CHCHD10, CHCHD2, CHD7, CHORDC1, CHRM3, CHST11, CHST15, CHSY1, CHSY3, CHURC1, CIRBP, CISD1, CITED4, CKB, CLASP1, CLDN5, CLEC11A, CLEC14A, CLEC1A, CLEC2B, CLEC2D, CLIC1, CLIC4, CLMN, CLSTN3, CLTC, CLU, CMIP, CMTM3, CMTM7, CNBP, CNKSR3, CNN3, CNTN4, CNTNAP3B, COBLL1, COL12A1, COL14A1, COL15A1, COL18A1, COL1A1, COL1A2, COL3A1, COL4A1, COL4A2, COL5A1, COL5A2, COL5A3, COL6A1, COL6A2, COL6A3, COLEC12, COLGALT1, COMMD6, COMT, COP1, CORO1A, CORO1C, COTL1, COX4I1, COX4I2, COX6A1, COX6B1, COX7A2L, COXFA4L2, CPD, CPE, CPM, CPNE5, CPNE8, CRACDL, CREB3L2, CREB5, CREBRF, CREM, CRIM1, CRIP1, CRISPLD2, CRTAP, CRYAB, CRYBG1, CSGALNACT1, CSNK1A1, CSRNP1, CSRP1, CSRP2, CST3, CSTB, CTDSPL, CTHRC1, CTIF, CTNNAL1, CTNNB1, CTNND1, CTSB, CTSD, CTSH, CTSK, CTSS, CTSZ, CUTA, CUX1, CX3CL1, CXCL8, CXCR4, CXXC5, CYB5A, CYBA, CYBRD1, CYCS, CYGB, CYP46A1, CYRIA, CYRIB, CYTIP, CYTL1, CYYR1, DAAM1, DAAM2, DAB2, DACH1, DAD1, DAPK1, DAPK3, DBNDD2, DCN, DDAH1, DDIT4, DDR2, DEGS1, DENND11, DENND1A, DENND1B, DENND2A, DENND4A, DENND5A, DEPP1, DEPTOR, DGKD, DGKE, DGKH, DHRS3, DIAPH2, DIPK1B, DIPK2B, DISC1, DKK3, DLC1, DLG2, DLGAP1, DLL4, DMD, DMTN, DNAJA1, DNAJA4, DNAJB1, DNAJB6, DNAJC1, DNAJC15, DNM3, DNMBP, DOCK1, DOCK10, DOCK2, DOCK4, DOCK5, DOCK6, DOCK8, DOCK9, DPYD, DPYSL2, DPYSL3, DSP, DST, DSTN, DUSP1, DUSP11, DUSP16, DUSP2, DUSP6, DYNLL1, DYNLT1, DYSF, E2F3, ECE1, ECM1, ECM2, ECRG4, EDF1, EDIL3, EDN1, EDNRA, EDNRB, EEF1A1, EEF1B2, EEF1D, EEF1G, EEF2, EEIG1, EEPD1, EFCC1, EFEMP1, EFEMP2, EFHD1, EFNA5, EFNB2, EGFLAM, EGFR, EGLN1, EGLN3, EGR1, EHD2, EHMT1, EID1, EIF1, EIF2AK3, EIF3D, EIF3E, EIF3F, EIF3G, EIF3K, EIF3M, EIF4A1, EIF4A2, EIF4B, EIF4G3, ELAPOR2, ELK3, ELL2, ELN, ELOVL5, EMB, EMCN, EMID1, EMILIN1, EMP1, EMP2, EMP3, EMX2, ENG, ENOSF1, ENPEP, ENPP2, ENTPD1, ENY2, EOGT, EPAS1, EPB41, EPB41L2, EPB41L3, EPB41L4A, EPHA4, EPHB1, EPHX1, EPS15, EPS8, EPSTI1, ERBIN, ERICH1, ERN1, ESD, ESM1, ESR1, ETS1, ETV6, EVA1B, EVA1C, EVI2B, EXOC3L2, EXOC6, EXOC6B, EXT1, EZH2, EZR, F10, F8, FABP4, FABP5, FAM107A, FAM107B, FAM110D, FAM13C, FAM162B, FAM167B, FAM171A1, FAM174B, FAM219A, FAM222B, FAM3C, FAM43A, FAM89A, FAP, FAR1, FAR2, FARP1, FAU, FBLIM1, FBLN1, FBN1, FBXL2, FBXL7, FBXO21, FBXO32, FCER1G, FCGRT, FCHO2, FDPS, FGD4, FGD5, FGD6, FGF13, FGF2, FHL1, FHL2, FHL3, FILIP1, FILIP1L, FJX1, FKBP1A, FKBP5, FLI1, FLNA, FLNB, FLNC, FLRT2, FLT1, FLT4, FMNL2, FMNL3, FN1, FNBP1, FNBP1L, FNDC3A, FNDC3B, FNIP2, FOCAD, FOLH1, FOS, FOSB, FOXC1, FOXO3, FOXP2, FRMD3, FRMD4B, FRMD6, FRY, FRYL, FRZB, FSCN1, FSTL1, FTH1, FTL, FUT8, FXYD1, FXYD6, FYB1, FYN, FZD4, GAB1, GAB2, GABARAP, GADD45A, GADD45B, GADD45G, GADD45GIP1, GALM, GALNT1, GALNT15, GALNT18, GAPDH, GAS6, GAS7, GASK1B, GATAD2A, GBE1, GBF1, GEM, GFOD1, GFUS, GIMAP1, GIMAP4, GIMAP5, GIMAP6, GIMAP7, GIMAP8, GJA1, GJA4, GJC1, GJC2, GLCCI1, GLCE, GLIPR2, GLIS3, GLT8D2, GLUL, GMFG, GMNN, GNA14, GNAI1, GNAQ, GNG11, GNG12, GNG2, GOLM1, GPATCH2, GPC5, GPCPD1, GPIHBP1, GPM6A, GPR146, GPR4, GPRIN3, GPSM3, GPX4, GPX8, GRAP, GRB10, GRK5, GRN, GSE1, GSK3B, GSN, GSTM3, GSTP1, GTF3A, GUCY1A1, GUCY1A2, GUCY1B1, GUK1, GUSB, GYPC, GZMA, H1-10, H2AJ, H3-3A, H3-3B, H4C3, HAPLN1, HCFC1R1, HCLS1, HCST, HDAC1, HDAC8, HDAC9, HDGFL3, HDLBP, HEBP1, HECW2, HEG1, HELB, HERC1, HERPUD1, HES1, HES4, HEYL, HIC1, HIF1A, HIF3A, HIGD1B, HIGD2A, HINT1, HIPK1, HIPK3, HIVEP1, HIVEP3, HLA-C, HLA-DMA, HLA-DPA1, HLA-DPB1, HLA-DQA1, HLA-DQA2, HLA-DQB1, HLA-DRA, HLA-DRB1, HLA-E, HLA-F, HLF, HLX, HMCN1, HMGN3, HOMER3, HOPX, HOXA10, HOXD10, HOXD3, HOXD9, HRH1, HSD17B11, HSP90AA1, HSP90B1, HSPA1A, HSPA1B, HSPA2, HSPA4, HSPA5, HSPA6, HSPA8, HSPB1, HSPD1, HSPE1, HSPG2, HSPH1, HTRA1, HYAL2, HYCC1, ICAM1, ICAM2, ID1, ID2, ID3, ID4, IDH2, IER2, IER3, IER5, IER5L, IFI16, IFI27, IFI30, IFI44L, IFI6, IFITM3, IFNGR1, IGF1, IGF1R, IGF2R, IGFBP2, IGFBP3, IGFBP4, IGFBP5, IGFBP6, IGFBP7, IKZF1, IKZF3, IL1R1, IL2RG, IL32, IL33, IL6ST, IL7, IL7R, IMPA2, IMPDH2, INAFM1, ING1, INPP4B, INPP5A, INPP5D, INSR, INTS6, INVS, IQCJ-SCHIP1, IQGAP2, IQSEC1, IRAG1, IRAK3, IRF1, IRS2, ISG15, ISG20, ISLR, ISYNA1, ITGA1, ITGA4, ITGA5, ITGA6, ITGA7, ITGA8, ITGA9, ITGB2, ITGB4, ITIH5, ITM2A, ITM2B, ITM2C, ITPKC, ITPR2, ITSN1, IVNS1ABP, JADE1, JAG1, JAK1, JAM2, JARID2, JAZF1, JMJD1C, JPT1, JUN, JUNB, JUND, JUP, KALRN, KANK2, KANK3, KBTBD11, KCNE4, KCNIP1, KCNJ8, KCNN3, KCNQ1, KCTD12, KCTD17, KDELR1, KDM2A, KDM5B, KDR, KHDRBS3, KIAA0040, KIAA1217, KIAA1671, KIF13A, KIF26B, KIFC3, KITLG, KLF10, KLF12, KLF2, KLF4, KLF6, KLF7, KLF9, KLHL23, KLHL29, KLHL3, KLHL4, KMT2C, KMT2E, KRT18, LAMA3, LAMA4, LAMB1, LAMC1, LAP3, LAPTM4A, LAPTM4B, LAPTM5, LAYN, LBH, LCN6, LCORL, LCP1, LCP2, LDB2, LDHA, LDHB, LDLRAD3, LDLRAD4, LEF1, LEPR, LEPROT, LEPROTL1, LGALS1, LGALS3, LGALS3BP, LGI4, LHFPL6, LIFR, LIMA1, LIMCH1, LIMD2, LIMK2, LIMS1, LIMS2, LITAF, LMCD1, LMO2, LMO4, LMOD1, LNX1, LONRF1, LOX, LPAR6, LPCAT2, LPIN2, LRCH1, LRCH2, LRMDA, LRP1, LRPAP1, LRRC23, LRRC32, LRRFIP2, LSP1, LTB, LTBP4, LTC4S, LUM, LURAP1L, LY6E, LYN, LYRM1, LYZ, MACF1, MAF, MAGED1, MAGED2, MAGI1, MAGI2, MALL, MAML2, MAML3, MAN1A1, MAN2A1, MAOA, MAP1B, MAP1LC3A, MAP3K13, MAP3K20, MAP4K2, MAP4K4, MAP4K5, MAPK10, MAPK8, MARCKS, MARCKSL1, MAST4, MATN2, MB21D2, MBD5, MBNL2, MBP, MCAM, MCC, MCTP1, MCU, MDFIC, MDH1, MDH2, MDK, MECOM, MED13L, MEF2C, MET, METRNL, MFAP2, MFGE8, MGAT4A, MGAT4C, MGAT5, MGP, MGST3, MICAL2, MICOS13, MID1, MIF, MITF, MKLN1, MLEC, MMP11, MMP16, MMP2, MMP28, MMRN1, MMRN2, MPG, MPP7, MPST, MRC1, MRFAP1, MRPL14, MRPS6, MRTFA, MRTFB, MSN, MSRA, MT-ND1, MT-ND2, MT-ND3, MT1A, MT1E, MT1M, MT1X, MT2A, MTHFD2, MTOR, MTSS1, MTUS1, MUSTN1, MX1, MXD1, MXRA8, MYADM, MYC, MYCT1, MYH10, MYH11, MYL12A, MYL12B, MYL6, MYL6B, MYL9, MYLK, MYO10, MYO1B, MYO1D, MYO5A, MYO5C, MYO6, MYO9B, MYOF, MYRIP, MZT2B, NABP1, NACA, NACC2, NALF1, NARF, NASP, NAV1, NAV3, NBL1, NCKAP5, NCOA3, NCOA7, NCOR2, NDN, NDRG2, NDST1, NDUFA11, NDUFA13, NDUFB2, NDUFB7, NDUFS7, NECTIN2, NECTIN3, NEDD4, NEDD8, NEDD9, NENF, NET1, NEURL1B, NEXN, NF1, NFAT5, NFATC1, NFIA, NFIB, NFIL3, NFIX, NFKBIA, NGF, NHERF2, NHS, NHSL1, NIBAN1, NIBAN2, NICOL1, NID1, NINJ1, NLK, NME2, NME3, NME4, NMT2, NNMT, NOL4L, NOP53, NOS3, NOSTRIN, NOTCH3, NOX4, NPAS2, NPAS3, NPDC1, NPM1, NPR3, NR2F1, NR2F2, NR4A1, NR4A2, NR5A2, NR6A1, NRARP, NREP, NRIP1, NRN1, NRP1, NRP2, NRXN3, NT5E, NTAN1, NTHL1, NUCB2, NUDT16, NUMB, NUPR1, NXN, OAF, OAZ1, ODF2L, OLFML2A, OLFML2B, OPTN, OSBP2, OSBPL10, OSBPL1A, OSBPL3, OSMR, OSR2, OST4, OXNAD1, P4HA1, P4HB, PABPC1, PACS1, PACSIN2, PAG1, PALD1, PALLD, PALM, PALM2AKAP2, PALMD, PAM, PARD3, PARD3B, PARD6G, PARK7, PARM1, PARP8, PARVA, PARVB, PBX3, PCBD1, PCCA, PCDH1, PCDH12, PCDH17, PCED1B, PCOLCE, PCSK1N, PCSK5, PCSK6, PDCD4, PDCD6IP, PDE10A, PDE1A, PDE2A, PDE3B, PDE4B, PDE4D, PDE5A, PDE7A, PDE7B, PDE8A, PDGFA, PDGFB, PDGFD, PDGFRB, PDIA3, PDIA5, PDK4, PDLIM1, PDLIM2, PDLIM3, PDLIM5, PDPN, PDZRN3, PEAK1, PEBP1, PEPD, PER1, PFDN5, PFN1, PGF, PGLS, PGM2L1, PGM5, PHACTR1, PHB2, PHLDA1, PHLDA2, PHLDB1, PHLDB2, PHLPP1, PHPT1, PICALM, PIEZO2, PIK3C2A, PIK3C2B, PIK3IP1, PIK3R3, PIP5K1B, PKD2, PKHD1L1, PKIG, PKN2, PKP4, PLAAT4, PLAC9, PLAT, PLAUR, PLCB1, PLCB4, PLCE1, PLCL1, PLCL2, PLD1, PLEKHA1, PLEKHA5, PLEKHG2, PLEKHH2, PLEKHO1, PLK2, PLLP, PLOD1, PLOD2, PLPP1, PLPP3, PLSCR4, PLTP, PLVAP, PLXDC1, PLXNA2, PLXND1, PMAIP1, PMEPA1, PMP22, PNP, PNRC1, PODXL, POLR2A, POLR2L, PON2, POSTN, PPA1, PPARG, PPFIBP1, PPIA, PPIB, PPM1D, PPP1R12B, PPP1R13B, PPP1R14A, PPP1R14B, PPP1R15A, PPP1R2, PPP2R5C, PRAG1, PRCP, PRDM2, PRDX1, PRDX2, PRDX5, PREX1, PREX2, PRICKLE2, PRKAG2, PRKAR1A, PRKAR1B, PRKCA, PRKCB, PRKCZ, PRKG1, PRKX, PROX1, PRR16, PRR5, PRRX1, PRXL2A, PSMB10, PSMB8, PSMD1, PSMD8, PTBP2, PTEN, PTGDS, PTGIS, PTK2, PTK2B, PTMA, PTMS, PTN, PTP4A3, PTPN13, PTPN22, PTPN3, PTPRB, PTPRC, PTPRE, PTPRG, PTPRJ, PTPRK, PTPRM, PXDN, QKI, QPRT, R3HDM1, RAB11A, RAB11FIP1, RAB11FIP5, RAB31, RAB34, RABAC1, RABGAP1L, RAC2, RACK1, RAI14, RALA, RALGAPA2, RAMP1, RAMP2, RAMP3, RAP1GDS1, RAPGEF1, RAPGEF2, RAPGEF3, RAPGEF4, RAPGEF5, RAPH1, RARRES2, RASA2, RASD1, RASGRF2, RASGRP3, RASL11A, RASL12, RASSF3, RASSF8, RB1, RBFOX2, RBP1, RBP5, RBP7, RBPJ, RBPMS, RCAN2, RCSD1, RDX, RECK, REEP1, REEP3, REL, RELL1, RELN, RERG, REV3L, REXO2, RFC1, RFLNB, RFX3, RGCC, RGL1, RGS1, RGS10, RGS16, RGS17, RGS2, RGS3, RGS5, RHOB, RHOBTB1, RHOH, RHOJ, RHOQ, RHOU, RIGI, RIN2, RIN3, RIPOR2, RNASE1, RNASET2, RND3, RNF115, RNF125, RNF144B, RNF145, RNF149, RNF152, RNF7, ROBO1, ROBO4, ROCK2, RORA, RPGR, RPL10, RPL10A, RPL11, RPL12, RPL13, RPL13A, RPL14, RPL15, RPL17, RPL18, RPL18A, RPL19, RPL21, RPL22, RPL23, RPL23A, RPL24, RPL26, RPL27, RPL27A, RPL28, RPL29, RPL3, RPL30, RPL31, RPL32, RPL34, RPL35, RPL35A, RPL36, RPL36A, RPL36AL, RPL37, RPL37A, RPL39, RPL4, RPL41, RPL5, RPL6, RPL7, RPL7A, RPL8, RPL9, RPLP0, RPLP1, RPS10, RPS11, RPS12, RPS13, RPS14, RPS15, RPS15A, RPS16, RPS18, RPS19, RPS2, RPS21, RPS23, RPS24, RPS25, RPS26, RPS27, RPS27A, RPS28, RPS29, RPS3, RPS3A, RPS4X, RPS5, RPS6, RPS6KA2, RPS6KA5, RPS7, RPS8, RPS9, RPSA, RRAD, RRAS, RRBP1, RSL24D1, RSU1, RTN4, RUNDC3B, RUNX1, RUNX1T1, RUNX3, RWDD1, RYR2, RYR3, S100A10, S100A11, S100A16, S100A4, S100A6, S1PR1, SAMD4A, SAMD5, SAMSN1, SARAF, SASH1, SAT1, SAT2, SBF2, SCARB1, SCGB2A1, SCIN, SCML1, SCN3A, SCN9A, SDC2, SDK1, SEC14L1, SEC24D, SEC31A, SEC61B, SELENBP1, SELENOM, SELENON, SELENOP, SELENOW, SEMA3A, SEMA3D, SEMA3F, SEMA4D, SEMA5A, SEMA6A, SEMA6B, SEPTIN11, SEPTIN4, SEPTIN6, SERBP1, SERF2, SERINC3, SERPINB1, SERPINE1, SERPINF1, SERPING1, SERPINH1, SERPINI1, SERTAD1, SESN3, SETBP1, SETX, SF3B5, SFMBT2, SFRP1, SGIP1, SGK1, SH2B3, SH3BGRL2, SH3BGRL3, SH3D19, SH3GL1, SH3KBP1, SH3PXD2B, SH3RF3, SHC1, SHROOM4, SIK3, SIPA1L1, SIPA1L2, SIRPA, SIVA1, SKAP1, SKAP2, SKIL, SKP1, SLA, SLC24A1, SLC25A29, SLC25A3, SLC25A5, SLC25A6, SLC27A3, SLC2A3, SLC35F1, SLC38A1, SLC38A2, SLC39A10, SLC3A2, SLC40A1, SLC41A1, SLC43A2, SLC4A7, SLC75A1, SLC7A2, SLC7A6, SLC8A1, SLC9A1, SLC9A9, SLCO2A1, SLCO2B1, SLFN5, SLIT3, SLPI, SMAD1, SMAD3, SMAP2, SMARCC1, SMC4, SMDT1, SMG6, SMIM3, SMOC2, SMURF1, SMURF2, SMYD2, SMYD3, SNAP23, SNCA, SNCAIP, SND1, SNRK, SNTB1, SNTB2, SNTG2, SNX2, SNX25, SNX3, SOCS2, SOCS3, SOD1, SOD3, SORBS2, SOX17, SOX4, SOX5, SP140, SPARC, SPARCL1, SPATA13, SPATS2, SPECC1L, SPIRE1, SPOCK2, SPON2, SPP1, SPRED1, SPRY1, SPRY4, SPSB1, SPTBN1, SQOR, SQSTM1, SRGAP1, SRGAP3, SRGN, SRI, SRP14, SRPK2, SSBP2, SSBP3, SSH2, SSPN, SSR2, ST3GAL1, ST3GAL6, ST6GAL1, ST6GALNAC3, ST8SIA1, ST8SIA4, STAB1, STARD4, STARD8, STAT4, STEAP4, STIM2, STK17A, STK17B, STK32B, STK4, STMN1, STOM, STON2, STOX2, STT3B, STX2, STX7, STXBP6, SULF2, SUMO2, SUSD6, SV2B, SVIL, SWAP70, SYBU, SYNE1, SYNE2, SYNM, SYNPO, SYNPO2, SYTL3, TACC1, TACC2, TACR1, TAGLN, TAGLN2, TAMALIN, TANC1, TANC2, TANK, TAOK3, TBC1D10A, TBC1D9, TBCD, TBL1X, TBL1XR1, TBPL1, TBX1, TBX2, TBX3, TC2N, TCEAL4, TCF12, TCF4, TCF7L1, TCFL5, TCIM, TDRP, TENT5A, TESC, TFF3, TFPI, TGFB1, TGFB1I1, TGFBR1, TGFBR2, TGFBR3, TGM2, THBD, THBS1, THRB, THSD4, THSD7A, THUMPD1, THY1, TIAM1, TIE1, TIMP1, TIMP2, TIMP3, TINAGL1, TIPARP, TIPE1, TLE1, TLE4, TLE5, TLL1, TM4SF18, TMCC1, TMCC3, TMEM123, TMEM140, TMEM179B, TMEM184B, TMEM204, TMEM219, TMEM255B, TMEM273, TMEM47, TMEM50A, TMEM65, TMEM70, TMEM88, TMEM98, TMOD2, TMPO, TMSB10, TMSB4X, TMT1A, TMTC1, TMTC2, TNFAIP3, TNFAIP8, TNFRSF10B, TNFRSF1A, TNFRSF4, TNIK, TNS3, TOB1, TOMM20, TOMM7, TOX, TOX2, TP53I11, TP53I3, TPD52L1, TPM1, TPM2, TPM4, TPPP3, TPRKB, TPST2, TPT1, TRAF3, TRAPPC9, TRIM2, TRIM24, TRIM5, TRIM56, TRIO, TRIOBP, TRPS1, TSC22D1, TSC22D3, TSN, TSPAN11, TSPAN12, TSPAN13, TSPAN15, TSPAN18, TSPAN2, TSPAN4, TSPAN5, TSPAN7, TSPAN9, TSPO, TSPYL2, TTC39C, TTLL5, TTYH3, TUBA1A, TUBB, TUBB4B, TUBB6, TULP4, TXN, TXNDC5, TXNIP, TYMP, TYROBP, UBA2, UBA52, UBAP2, UBB, UBC, UBE2E2, UBE2J1, UBE2S, UBR5, UBTD1, UBXN1, UCK2, UGCG, UNC5B, UQCRH, USP13, USP31, USP36, USP53, USP9X, UTRN, UXS1, UXT, VAMP2, VAMP8, VASH1, VASN, VASP, VAV2, VAV3, VCL, VDAC2, VEGFB, VEGFC, VMP1, VPS35L, VPS53, VTI1A, VWA1, VWF, WARS1, WASF2, WASF3, WDFY2, WFDC2, WFS1, WIPF1, WNK1, WWP1, WWTR1, XKR6, YAP1, YBX3, YEATS2, YES1, YPEL2, YWHAG, YWHAH, YWHAZ, ZBED11, ZBTB16, ZBTB8A, ZC3HAV1, ZDHHC13, ZDHHC14, ZEB1, ZEB2, ZFAND2A, ZFAND3, ZFHX3, ZFP36, ZFP36L1, ZFP36L2, ZFPM2, ZFYVE21, ZHX3, ZMYM2, ZNF331, ZNF366, ZNF423, ZNF467, ZNF521, ZNF532, ZNF608, ZNF609, ZNF618, ZNF703, ZNF704, ZNF706, ZNRF3, ZSWIM5

Column: 41419_2024_6960_MOESM2_ESM.xlsx-Supplementary_Table_9-Unnamed_1
Genes (41): ACKR3, ADA, ASNS, B2M, CD68, CDH2, COL3A1, COL6A1, COL6A2, CTSZ, CYP1B1, DAB2, DDR2, GAS1, HIF1A, IFIT3, IL11, INHBA, LAMB1, MMP12, MMP13, MTHFD2, PDGFRB, PHGDH, PLA2G7, PMP22, PPIC, PROCR, PTPN22, SDC1, SDC2, SERPINH1, SLC3A2, SNAI1, SPARC, SRM, STAT1, TNC, UPP1, VIM, VLDLR

Column: 41419_2024_6960_MOESM2_ESM.xlsx-Supplementary_Table_9-Unnamed_2
Genes (100): ACKR3, ACTN1, ANXA5, ANXA8L1, APP, ARPC1B, BMP1, C1S, CALU, CAV1, CAVIN3, CD63, CD99, CDH13, COL17A1, COL1A1, COL4A2, COL5A2, COPB2, CXCL14, DHRS7, DKK3, DSG2, ECM1, EMP3, ESYT1, EXT2, F3, FHL2, FKBP9, FRMD6, FSTL1, FSTL3, GALNT2, GJA1, GSDME, HERPUD1, HTRA1, IGFBP3, IGFBP7, IL32, INHBA, ITGA5, ITGA6, ITGB1, ITGB6, LAMA3, LAMB3, LAMC2, LGALS1, LTBP1, MAGED1, MAGED2, MFAP2, MMP1, MMP10, MMP2, MPZL1, MT2A, MYH9, NAGK, NMRK1, OCIAD2, P3H2, P4HA2, PDLIM7, PDPN, PLAU, PLOD2, PLOD3, PRSS23, PSAP, PSMD2, PTHLH, PTK7, RABAC1, SEC13, SEMA3C, SERINC1, SERPINE1, SERPINE2, SERPINH1, SLC31A2, SLC38A5, SLC39A14, SLC7A8, STON2, TAGLN, TAX1BP3, TGFBI, THBS1, TIMP3, TMED9, TNC, TNFRSF12A, TNFRSF6B, TPM1, TPM4, TPST1, VIM

Column: 41419_2024_6960_MOESM2_ESM.xlsx-Supplementary_Table_9-Unnamed_3
Genes (30): APOBEC3G, CCL4, CCL5, CD27, CD44, CD74, CD81, CLDND1, CMC1, CST7, DTHD1, EOMES, GIMAP4, GIMAP7, GZMA, GZMH, GZMK, GZMM, HLA-DPA1, HLA-DPB1, HLA-DRB1, ITM2A, ITM2C, KLF2, KLRG1, NKG7, PLEK, SAMD3, SH2D1A, TRAT1

Column: 41419_2024_6960_MOESM2_ESM.xlsx-Supplementary_Table_9-Unnamed_4
Genes (28): ACP5, ADGRG1, AHI1, AKAP5, CCL3, CD38, CTLA4, CXCL13, DUSP4, ENTPD1, EPSTI1, GNLY, GZMB, HAVCR2, HLA-DRB1, IFI6, IFNG, LAG3, LAYN, MYO7A, NDFIP2, PDCD1, PTMS, RBPJ, SRGAP3, TIGIT, TNFRSF18, TYMP

Column: 41419_2024_6960_MOESM2_ESM.xlsx-Supplementary_Table_9-Unnamed_5
Genes (26): BATF, CARD16, CTLA4, CTSC, DNPH1, FANK1, FOXP3, GADD45A, GBP2, GLRX, HLA-DQA1, HLA-DRB1, IKZF2, IL1R1, IL1R2, IL2RA, IL32, LAIR2, LAYN, RTKN2, TIGIT, TNFRSF18, TNFRSF1B, TNFRSF4, TNFRSF9, TYMP

Column: 41419_2024_6960_MOESM2_ESM.xlsx-Supplementary_Table_9-Unnamed_6
Genes (25): CCND2, CCNE1, CD44, CXCR4, E2F3, EDN1, EZH2, FGF18, FGFR1, FYN, HEY1, ITGAV, JAG1, JAG2, MMP9, NOTCH1, PDGFA, PTK2, SPP1, STC1, TNFAIP6, TYMP, VAV2, VCAN, VEGFA

Column: 41419_2024_6960_MOESM2_ESM.xlsx-Supplementary_Table_9-Unnamed_8
Genes (15): CCL5, CCR7, CD40, CD86, CXCL10, CXCL11, CXCL9, IDO1, IL1A, IL1B, IL6, IRF1, IRF5, KYNU, TNF

Column: 41419_2024_6960_MOESM2_ESM.xlsx-Supplementary_Table_9-Unnamed_9
Genes (34): CCL13, CCL17, CCL18, CCL20, CCL22, CCL24, CCL4, CD276, CLEC7A, CTSA, CTSB, CTSC, CTSD, EGF, FASLG, FN1, IL4R, IRF4, LYVE1, MMP14, MMP19, MMP9, MSR1, TGFB1, TGFB2, TGFB3, TNFSF12, TNFSF8, VEGFA, VEGFB, VEGFC, VEGFD, VTCN1, WNT7B

Column: 41419_2024_6960_MOESM2_ESM.xlsx-Supplementary_Table_9-Unnamed_10
Genes (9): BCL3, FCN1, NR4A1, RXRA, S100A12, S100A8, S100A9, TCF25, VCAN

Column: 41419_2024_6960_MOESM2_ESM.xlsx-Supplementary_Table_9-Unnamed_11
Genes (6): ANGPT2, CCN2, HIF1A, HSPG2, MMP2, NOTCH1

Column: 41419_2024_6960_MOESM2_ESM.xlsx-Supplementary_Table_9-Unnamed_13
Genes (8): CD74, CIITA, CLIP1, CTSB, NFYC, RFX2, RFX3, RFX7

Column: 41419_2024_6960_MOESM2_ESM.xlsx-Supplementary_Table_9-Unnamed_14
Genes (5): HLA-A, HLA-B, HLA-C, HLA-E, HLA-F

Column: 41419_2024_6960_MOESM2_ESM.xlsx-Supplementary_Table_9-Unnamed_15
Genes (5): CD36, FABP5, MGLL, PPARG, SLC27A1

Column: 41419_2024_6960_MOESM2_ESM.xlsx-Supplementary_Table_11-Unnamed_2
Genes (11): CD68, COL1A1, CXCL1, CXCL13, EPCAM, FAP, GZMA, MUC16, PECAM1, S100A1, SOD2
